Source: Rummagene, which extracts columns of genes from supplementary tables. Genes are given as human symbols even where the study used another organism, and not in the table's order.

Genes (7): TGFBR2, BMP6, BMP5, TGFBR3, BMPR2, BMP2, ACVRL1
Column: BMRI2021-6663990.nxml--Unnamed_0
Caption: associated with better OS, while BMP7, ACVR1B, and TGFBR2 were associated with poorer OS (**Table 2**)  Association of BMPs/BMP receptors expression with prognosis in LUAD patients revealed by Kaplan-Meier PlotterBMP2BMP3BMP4BMP5BMP6BMP7BMPR1ABMPR1BBMPR2ACVR1ACVR1BACVR1CACVR2AACVR2BACVRL1TGFBR1TGFBR2TGFBR3

Genes (18): ACVR1C, BMP4, BMP6, ACVR2A, BMP7, BMP3, BMPR2, TGFBR3, BMP5, ACVR1B, BMPR1A, ACVRL1, BMP2, TGFBR2, BMPR1B, ACVR2B, ACVR1, TGFBR1
Column: BMRI2021-6663990.nxml--Name

Paper: PMC8123996
